Gene lists read by software from the paper's tables and supplementary files (Rummagene). Names were converted to human gene symbols, whatever the organism studied; row order is not kept.

Genes (16): ANKK1, BLZF1, CCDC181, DRD2, EEF1A1, EYA2, GUSB, ITPRID1, NME7, OCSTAMP, PIBF1, RXFP2, SGPP2, USP29, VKORC1L1, ZNF516
Column: 12864_2025_Article_11608.nxml-Table_2-Gene; 12864_2025_11608_MOESM4_ESM.xlsx-Sheet1-GENE_NAME

Genes (84): ADCY1, ANAPC4, ANKK1, ARID1A, B3GLCT, B4GALNT2, BBS9, BLZF1, BMPER, BMS1, BRAP, CCDC181, CDK10, CMYA5, COBLL1, COQ10B, CPS1, DACH1, DDX41, DOK3, DPYD, DRD2, EEF1A1, EFHC1, EPHA3, ERBB4, EXTL2, EYA2, FAM53B, FANCA, FKBP9, FOXG1, FRY, GPATCH3, GPN2, GPR85, GRID2, GUSB, HSPD1, HSPE1, HSPH1, ITPRID1, KDF1, KLF12, KLHL1, MSX1, NME7, NR0B2, NUDC, OCSTAMP, PAQR8, PDE1C, PDLIM7, PIBF1, PID1, PIGV, POSTN, PPIC, RALA, RP9, RXFP2, SAMD9, SASS6, SCN2A, SFN, SGPP2, SLC30A7, SLC35A3, SLC71A1, SNX24, SPATA2L, SPATA33, SYCE1, TNS3, TOX, TRMT13, TRPC4, UBXN2B, USP29, VKORC1L1, YAE1, ZDHHC18, ZNF276, ZNF516
Column: 12864_2025_11608_MOESM1_ESM.xlsx-Sheet1-DNA_name

Genes (657): AARD, ABCA10, ABCA5, ABHD12B, ABHD16B, ABHD2, ABITRAM, ABLIM2, ACCS, ACCSL, ADAM12, ADCY9, ADGRD1, ADGRG6, ADPRS, ADRB1, AFDN, AGBL3, AGO3, AGPAT4, AGTPBP1, AGTRAP, AHI1, ALDH4A1, ALDH5A1, ALKBH3, ALLC, ALPK1, ALPK2, ANK2, ANK3, ANKH, ANKK1, ANKMY2, ANKRD12, ANO4, AOX1, AP1AR, API5, ARHGEF10L, ARL4C, ARMC6, ARRB2, ASB18, ASB8, ASIC2, ASPM, ASTN1, ASTN2, ATCAY, ATF7IP2, ATP1A1, ATP2C1, ATP5F1A, ATP5MC1, ATP6V1A, ATP6V1B1, ATP6V1B2, ATP8A1, AVEN, B3GALNT2, BBX, BLCAP, BLM, BLZF1, BMPR1B, BOD1L1, BORA, BORCS8, BRCA2, BRD2, BRINP2, BRPF1, BRWD1, BST1, BTBD18, BTBD3, BZW2, CAB39, CABIN1, CACHD1, CALD1, CAMK2D, CAMSAP1, CAMTA2, CARMIL1, CASP9, CAST, CATSPERD, CC2D2A, CCDC13, CCDC171, CCDC178, CCDC180, CCDC181, CCDC191, CCDC7, CCDC85C, CCK, CCNB2, CD79B, CD82, CDC42BPA, CDH13, CDH18, CDHR1, CDHR2, CDKN2AIP, CENPF, CEP120, CEP250, CEP350, CFAP184, CHCHD10, CHI3L2, CHRNA2, CIPC, CKAP2L, CLEC4F, CLNK, CLTA, CMKLR1, CNTFR, CNTRL, COG4, COL28A1, COL2A1, COL4A2, COL6A5, COL6A6, COL8A2, COLEC10, CORIN, CPNE9, CRTC3, CTBS, CTNNAL1, CTNNBL1, CTRC, CXCL16, CYP7A1, CYP8B1, DACH1, DACT1, DCAF12, DCAF5, DCC, DCDC2C, DCLRE1A, DEFB110, DEFB112, DEFB113, DEGS2, DENND1B, DHRS7, DIS3, DLEU7, DLGAP3, DNAAF2, DNAI1, DNAJC16, DOCK1, DOCK5, DOCK8, DPH6, DPP6, DPY19L3, DRD2, DRD3, DSCC1, DTNA, DUOX1, DUOXA1, DUS3L, DUSP5, E2F4, EDIL3, EEF1A1, EEF2K, EFCAB10, EFCAB6, EFHD2, EIF3E, EIF5B, EIPR1, ELMO3, ELOVL6, ELP1, EMC2, EMC4, ENHO, ENO3, ENOX1, ENTR1, EPG5, ERGIC3, EVC, EVC2, EVL, EXOC3L1, EXT1, EXT2, EYA2, F13B, FAM120A, FAM13B, FAM171B, FAM184B, FAM219A, FAM229B, FAM81A, FARP1, FBN3, FBXL5, FBXO25, FBXO31, FBXW2, FCHO1, FCSK, FEZ1, FHAD1, FICD, FIGLA, FKBP5, FLRT2, FOXF1, FOXG1, FOXL1, FRY, FSD1, FSHR, FZD6, G3BP2, GAB1, GALNT13, GAS2, GASK1A, GBX2, GCM2, GH1, GLCE, GLI3, GLRB, GNAS, GNE, GOLM1, GPA33, GPAM, GPR156, GPR85, GPRIN1, GPRIN3, GRIK3, GRM1, GRM4, GRPEL1, GRXCR1, GSK3B, GSN, GSTZ1, GTF2E2, GUSB, HACD2, HAPLN4, HAUS1, HCRTR2, HERC3, HERC5, HEYL, HHATL, HMGCLL1, HNRNPA0, HOOK3, HPCAL4, HSD17B12, HSF2BP, HSF4, HSPA4L, IBSP, ICOS, IFNGR1, IFRD1, IGF2BP1, IGSF6, IL1A, IL22RA2, INCA1, INCENP, INPP5D, IQCJ, IQCN, IQGAP1, ISCU, ITGA4, ITGB2, ITPRID1, IWS1, KCNC2, KCNH8, KCNJ3, KCNK10, KCNN2, KCTD18, KIAA0319, KIF14, KIF1C, KIF3C, KLF12, KLF5, KLHL1, KLHL3, KLHL40, KTN1, LAMA2, LAMA3, LAMA4, LARGE1, LEPR, LHFPL4, LIMS2, LIN7B, LIPC, LIPT1, LOXL2, LRIT1, LRIT2, LRR1, LRRC72, LRRC9, LRRIQ1, LSAMP, LSMEM1, LYRM4, LYZL4, LZTS1, MACF1, MAK, MALT1, MANBAL, MAP1S, MATCAP1, MED11, MED19, MED28, MEF2C, METTL9, MGAT2, MGAT4C, MGAT5, MINDY2, MIOS, MITD1, MMP11, MMP16, MMP17, MPND, MPPED1, MPPED2, MROH2A, MTFMT, MTHFR, MTMR14, MTMR3, MTX2, MUC7, MYBPHL, MYO16, MYO1B, MYO7B, MZT1, N4BP2L1, NAA35, NAB1, NAE1, NAT9, NCAM1, NCAN, NDNF, NDST4, NECAB2, NEDD4L, NFATC2, NHERF1, NHLRC2, NHS, NINJ1, NKTR, NME7, NMNAT3, NMUR1, NOAZFP, NOL3, NOX5, NPS, NR2C2AP, NRG2, NT5C1A, NTM, NTRK2, NUDT12, NUDT2, NUP160, OCSTAMP, ODAD2, OPCML, OR12D3, OR2Z1, OR4F15, OR4N2, OR5V1, OSBP2, OSGIN1, OTOA, OTOL1, OTULIN, OTULINL, P2RX3, PAK1IP1, PALLD, PAPPA2, PAQR3, PAQR5, PARM1, PCDHB1, PCNX4, PCSK2, PCSK5, PDE4C, PDGFC, PFKM, PFN1, PGPEP1, PIBF1, PKD2L2, PKN2, PKNOX2, PLOD2, PMPCA, PNLIP, PNLIPRP2, POLE2, POLR1A, POLR3E, PPFIA3, PPM1A, PRAME, PRDM5, PRMT2, PRR22, PRUNE2, PSD2, PSMA5, PSMD5, PSMG1, PSRC1, PSTPIP2, PTGR3, PTGS1, PTK2B, PTPN14, PTPRC, PTPRM, PUS7, PYGL, QSOX1, QTMAN, QTRT2, R3HCC1, R3HDM1, RAB14, RAB37, RAB42, RAB7A, RAD21, RASAL2, RASEF, RASL12, RBP1, RBPMS, RCOR3, REV1, RFXANK, RGR, RHOBTB1, RIMBP2, RINT1, RIPOR2, RLBP1, RNASEH2B, RNF111, RNF167, RNF169, RNF181, ROBO2, RORA, RPA3, RPL36A, RSPH3, RTN1, RWDD3, RXFP2, RYR3, SART3, SATB1, SCIMP, SCML1, SCN4A, SDCBP, SDR42E2, SEC22C, SENP1, SEPTIN9, SETD5, SFSWAP, SFTPB, SGO2, SGPP2, SH3TC1, SHD, SHF, SIPA1L1, SIPA1L3, SLC12A6, SLC17A4, SLC18A1, SLC25A31, SLC28A2, SLC30A8, SLC35F6, SLC38A12, SLC38A8, SLC39A12, SLC3A1, SLC4A4, SLC51B, SLC5A8, SLCO4C1, SLTM, SMARCB1, SMIM18, SMIM30, SNAPC4, SNCA, SNCB, SNF8, SNRNP70, SORT1, SOST, SOSTDC1, SPACA3, SPAG7, SPATS2L, SPCS2, SPG21, SPTSSB, SRBD1, SRC, SRP72, SS18L2, ST3GAL1, ST8SIA6, STAP2, STOM, SUGP2, SVOPL, SYCP2L, SYNPO, SYT9, TAF12, TAF2, TAS1R2, TBC1D1, TBPL2, TDP2, TDRP, TECTB, TEKT2, TERB1, TEX15, TGFA, TGM3, TIAM1, TIGIT, TM4SF4, TMED8, TMEM119, TMEM140, TMEM150A, TMEM168, TMEM182, TMEM208, TMEM63A, TMEM98, TMIGD2, TNFAIP3, TNFRSF11B, TNKS, TNS3, TOP2B, TPD52L2, TRAF5, TRAK1, TRAPPC9, TRIM24, TRIO, TRNAU1AP, TSHZ2, TSPAN14, TSPAN19, TTC17, TTC6, TTLL11, TUT7, UACA, UBE2R2, UBE2Z, UBXN2B, UNC5C, UNC79, USP29, USP39, VAMP5, VAX2, VIPR1, VKORC1L1, VPREB3, VPS13C, VWA3A, VWA3B, WASF3, WDR11, WDR70, WDR91, WLS, WNK2, WSCD2, WWOX, WWTR1, XRRA1, YJU2, YME1L1, ZBTB20, ZBTB41, ZBTB47, ZDHHC5, ZEB2, ZFP3, ZFP42, ZMYND15, ZNF175, ZNF232, ZNF474, ZNF507, ZNF512, ZNF516, ZNF536, ZSCAN2
Column: 12864_2025_11608_MOESM2_ESM.xlsx-Sheet1-DNA_name

Genes (2091): A3GALT2, AAAS, AADACL2, AARS2, ABCA1, ABCA13, ABCA4, ABCB10, ABCB6, ABCB8, ABCC10, ABCC5, ABHD16B, ABHD2, ABHD4, ABRA, ABRAXAS1, ACACA, ACACB, ACAT2, ACD, ACIN1, ACOX2, ACOXL, ACP4, ACSM5, ACTA1, ACTB, ACTN4, ACTRT2, ACVR1C, ADA, ADAM17, ADAMTS13, ADAMTS16, ADAMTS19, ADAMTS3, ADAMTS6, ADAMTSL3, ADAR, ADARB1, ADARB2, ADAT1, ADCY10, ADCY2, ADGRB3, ADGRD2, ADGRF5, ADM5, ADRA2A, AFAP1L1, AFDN, AFF4, AFM, AFMID, AFP, AGAP3, AGBL3, AGPAT3, AGPAT4, AGPS, AGTRAP, AHI1, AHNAK, AHSP, AK8, AKAP11, AKAP13, AKAP7, AKNA, AKR1A1, AKT3, ALB, ALDH3B1, ALDH3B2, ALDH4A1, ALDOA, ALMS1, ALOX12, ALOX15, ALPK1, ALPK2, ALS2CL, ALX4, AMBN, AMBP, AMBRA1, AMOTL1, AMPH, ANKAR, ANKDD1A, ANKIB1, ANKK1, ANKMY1, ANKMY2, ANKRD13B, ANKRD17, ANKRD31, ANKRD35, ANKRD54, ANKRD55, ANKRD63, ANKRD66, ANKS1A, ANKUB1, ANKZF1, ANO7, ANXA1, ANXA9, AOAH, AOC2, AOX1, AP1B1, AP1G1, AP1G2, AP5B1, AP5M1, AP5S1, AP5Z1, APBA3, APLP1, APOH, APOL6, APP, ARAP2, ARCN1, ARHGAP11A, ARHGAP20, ARHGAP22, ARHGAP29, ARHGAP32, ARHGAP42, ARHGAP6, ARHGAP9, ARHGEF1, ARHGEF10, ARHGEF10L, ARHGEF16, ARHGEF17, ARHGEF6, ARID1B, ARID3B, ARIH1, ARL15, ARL2, ARL2BP, ARL4C, ARMC3, ARMC6, ARMC8, ARRB2, ASB10, ASB2, ASGR2, ASH1L, ASIC3, ASIC4, ASNSD1, ASPM, ASPNAT, ASTN2, ATAT1, ATF3, ATG16L2, ATG4D, ATP1B3, ATP2A2, ATP5MC2, ATP5PD, ATP6V1B1, ATP6V1E1, ATP8A2, ATPAF2, ATRIP, AXIN2, B3GAT3, B3GLCT, B3GNT4, B4GALNT2, B4GALT4, BACE2, BANK1, BBOX1, BBS7, BCAN, BCAS3, BCAT2, BCKDHB, BCL11B, BCL2L1, BCL2L12, BCL2L13, BCR, BDKRB2, BECN1, BEND3, BEND5, BIK, BIN1, BIRC3, BIRC5, BLOC1S3, BLZF1, BMP1, BMPR1B, BMS1, BNIPL, BOD1L1, BOLL, BRAP, BRCA2, BRD2, BRD3, BRICD5, BRSK1, BSG, BSN, BTBD10, BTBD19, BTBD8, BTLA, BTNL2, BUB1, BUD13, BZW2, CAB39, CABIN1, CABLES1, CABP2, CABP5, CACFD1, CACNA1D, CACNA2D3, CACNB2, CACNB4, CADPS2, CAGE1, CALCOCO1, CALR, CAMK1D, CAMSAP1, CAMSAP2, CAMTA2, CAPN1, CAPN10, CAPN12, CAPN13, CAPN2, CAPNS1, CARD10, CARD9, CARM1, CARMIL2, CARS2, CASKIN1, CASP7, CAST, CATSPER4, CATSPERD, CBY2, CC2D2A, CCDC134, CCDC14, CCDC159, CCDC171, CCDC181, CCDC33, CCDC73, CCDC85C, CCDC88C, CCL11, CCL17, CCM2, CCN5, CCNA2, CCNDBP1, CCNT2, CCSER1, CD101, CD207, CD276, CD5L, CD79A, CD79B, CDAN1, CDC25B, CDC42EP5, CDC42SE1, CDC50A, CDC7, CDCA5, CDCA7, CDH13, CDH16, CDH17, CDH19, CDH24, CDHR1, CDK10, CDK11B, CDK15, CDK5, CDK5RAP3, CDKL3, CDKN2AIP, CDON, CDR2L, CDS1, CDX2, CEACAM21, CECR2, CEMIP, CENPB, CENPF, CENPK, CEP112, CEP128, CEP170, CEP250, CEP57, CEP78, CES2, CFAP43, CFAP57, CFAP73, CFB, CHCHD10, CHD1L, CHD5, CHI3L2, CHKA, CHMP1A, CHPF, CHRNA2, CHRNB2, CHRNB3, CHST10, CHST8, CIAO2B, CIAPIN1, CIMAP1C, CINP, CKAP2L, CKAP5, CLCA1, CLCA2, CLCN2, CLCN3, CLCN6, CLCN7, CLDN16, CLEC10A, CLEC11A, CLEC16A, CLEC4F, CLEC4G, CLRN3, CLSTN1, CLSTN2, CMPK2, CMYA5, CNBD1, CNKSR1, CNOT12, CNOT3, CNRIP1, CNST, CNTN2, CNTN3, CNTN4, CNTN5, CNTN6, COL11A2, COL22A1, COL27A1, COL28A1, COL3A1, COL4A4, COL5A1, COL6A3, COL6A5, COL6A6, COL7A1, COL8A2, COLEC10, COLGALT2, COMMD2, COMMD4, COQ8A, COQ9, CORO2B, CORO6, COX18, COX7A1, CP, CPD, CPLX3, CPT1C, CPXM2, CRACDL, CRB1, CRB2, CREB1, CREB3L4, CRIM1, CRISP2, CRNN, CRYBA4, CRYBG3, CRYZ, CSF1, CSF3, CSK, CSPG4, CSRNP1, CTBS, CTCF, CTCFL, CTPS1, CUL4A, CUTA, CWH43, CYP2F1, CYP46A1, CYYR1, DAAM1, DAB1, DAB2IP, DAD1, DBH, DBI, DBN1, DBNDD1, DCAF16, DCC, DCDC2, DCHS2, DCLK2, DCTN2, DDIT3, DDO, DDX24, DDX41, DDX54, DDX55, DDX59, DEF8, DEFB1, DEGS2, DENND1A, DENND4A, DENND4B, DHRS7C, DHX16, DHX32, DHX34, DHX35, DHX36, DIABLO, DIS3, DIS3L, DIS3L2, DLG1, DLG5, DLK2, DMBT1, DMP1, DMRT2, DMRT3, DMWD, DMXL2, DNAAF11, DNAH11, DNAH7, DNAJC13, DNAJC5, DNAJC6, DNLZ, DNMT3A, DNTT, DOC2B, DOCK4, DOCK8, DOK3, DOK4, DOK7, DOP1A, DPF2, DPH6, DPM2, DPP10, DPP6, DPY19L2, DPYD, DPYSL4, DRAXIN, DRC10, DRC3, DRC4, DRC9, DRD2, DRG2, DRGX, DROSHA, DSC1, DSC2, DSCC1, DTHD1, DTNB, DTWD2, DTX1, DTX4, DUOX1, DUOX2, DUOXA1, DUOXA2, DUSP11, DUXA, DXO, DYDC1, DYDC2, DYNC1H1, DYNLT4, E2F4, E2F5, EBF3, EBNA1BP2, ECI2, ECM1, EDIL3, EDNRA, EEF1A1, EEF1G, EFCAB7, EFHB, EFHC1, EFNB2, EGF, EGFL8, EGFLAM, EGLN2, EHMT2, EIF2AK3, EIF2B1, EIF2B3, EIF3L, EIF4E3, EIF4G1, EIF5, ELMO1, ELMO2, ELMO3, ELMOD1, EMC1, EMC6, EMCN, EME2, EML1, EML3, EML4, ENAM, ENKD1, ENTPD1, ENTR1, EPB42, EPG5, EPHA1, EPHB1, EPHX2, EPOR, ERAP1, ERC1, ERC2, ERCC6, ERGIC3, ERI3, ERN1, ESPL1, ESPNL, ESYT1, ETNK2, EVL, EWSR1, EXOC3L1, EXOC3L4, EXOSC9, EXT2, EYA2, FABP4, FABP9, FAM107A, FAM110D, FAM111B, FAM117B, FAM120B, FAM131A, FAM13A, FAM162B, FAM174B, FAM181A, FAM184B, FAM186A, FAM193B, FAM216B, FAM217A, FAM53B, FAM81B, FANCA, FANCI, FANCL, FARSA, FASTK, FASTKD4, FAT2, FBH1, FBXL16, FBXL17, FBXL18, FBXO10, FBXO21, FBXW2, FBXW8, FCER2, FCGR2B, FCHSD2, FCRL1, FCRL3, FCRLA, FCRLB, FDFT1, FER, FEZ2, FGD2, FGD6, FGF2, FGF20, FGF21, FGFR1, FGFR3, FGGY, FHAD1, FHIP2B, FHOD1, FIGLA, FILIP1, FKBP5, FLACC1, FLOT1, FLT3, FMN2, FMNL2, FMNL3, FNBP1, FNDC1, FNDC5, FNDC8, FNTB, FOCAD, FOXA1, FOXC2, FOXE1, FOXF1, FOXN4, FREM3, FRMD8, FSCN1, FSD1, FSHR, FSTL5, FTCDNL1, FUT1, FYRD1, GAB1, GABBR1, GABPA, GABPB2, GABRB1, GABRB2, GABRG3, GABRR3, GADD45GIP1, GAL, GAL3ST3, GALNT18, GALNT3, GALP, GANAB, GARNL3, GAS2L1, GAS6, GASK1A, GATA4, GBA3, GBP5, GBX1, GDA, GDF6, GDF9, GDPD3, GEMIN7, GFOD2, GH1, GHR, GID4, GIMAP2, GIT1, GIT2, GJC2, GLB1L, GLB1L2, GLB1L3, GLCE, GLI1, GLI3, GLIS3, GLRA1, GLYATL2, GMNC, GMPS, GNG4, GNGT2, GNL1, GOLPH3, GOPC, GOSR1, GPATCH2, GPC5, GPR149, GPR150, GPR176, GPR179, GPR32, GPRIN3, GPSM1, GPSM3, GRID1, GRID2, GRIK3, GRK5, GRM4, GRPEL2, GSDMA, GSDMB, GSDME, GSTP1, GTF2H3, GTF3A, GTF3C1, GULP1, GUSB, GYPC, GZMM, H1-8, HACD2, HACD4, HACL1, HAO2, HAPLN1, HAPLN2, HASPIN, HCN2, HCN3, HCST, HDAC10, HDAC4, HDGFL1, HDLBP, HECTD2, HELQ, HEMGN, HERC3, HERC5, HERPUD1, HGFAC, HHIPL1, HHIPL2, HIRA, HIVEP3, HK3, HMGA2, HNRNPD, HOMER2, HPCA, HPCAL4, HPS3, HPS5, HR, HRH1, HRH3, HRH4, HSD11B1L, HSD17B14, HSD17B2, HSD17B4, HSD17B6, HSD17B8, HSF2BP, HSF4, HSPA12B, HSPA1A, HSPA4L, HSPBAP1, HSPBP1, HSPH1, HTR3D, HTR5A, IBA57, IBSP, ICA1, IDH1, IER3, IFFO2, IFNLR1, IFT140, IFT46, IFT74, IGF2BP3, IGF2R, IGFN1, IGSF22, IKZF3, IL15RA, IL16, IL1A, IL1B, IL1R2, IL21R, IL34, IL36B, IL36RN, ILDR1, ILKAP, INCA1, INCENP, ING1, INHBE, INKA1, INO80D, INPP5A, INPP5B, INPP5D, INPP5F, INSRR, INTS1, INTS14, INTS6, IP6K1, IQCH, IQCJ, IQGAP3, IQSEC3, IRAK3, IRF3, IRF6, ISOC2, ITGA10, ITGAD, ITGAE, ITGAM, ITGAX, ITGB1, ITGB3BP, ITGB7, ITIH1, ITIH3, ITIH4, ITK, ITPRID1, ITPRIPL2, IVL, IZUMO1, IZUMO2, JAK2, JAKMIP3, JCHAIN, JKAMP, JMJD8, JPH2, JTB, JUP, KALRN, KANK1, KANSL1L, KARS1, KAT6A, KCND3, KCNJ5, KCNK15, KCNK2, KCNMA1, KCNMB4, KCNQ4, KCNT1, KCTD15, KDM4B, KIAA1217, KIAA1549L, KIAA1614, KIAA1958, KIF11, KIF12, KIF13A, KIF14, KIF1C, KIF26B, KIF27, KIF2B, KIF6, KIF7, KIFAP3, KIFC1, KIRREL1, KIRREL2, KLF13, KLF4, KLHL14, KLHL17, KLHL30, KLK1, KLK15, KMT2A, KMT2C, KMT2E, KPNA5, KRABD3, KREMEN1, KRI1, KRT12, KRT14, KRT16, KRT20, KRT3, KRT4, KRT77, KSR2, KYAT3, L3HYPDH, LALBA, LAMA2, LAMA3, LAMC3, LANCL2, LAP3, LARGE1, LCA5L, LCLAT1, LCN1, LCN15, LCN8, LCORL, LEAP2, LENG1, LENG8, LENG9, LEPR, LETM1, LETM2, LGI3, LHFPL2, LIG1, LIMA1, LIN54, LINGO1, LIPT1, LIX1, LMAN1L, LMBR1, LMCD1, LMNA, LMO7, LNPEP, LNPK, LONP1, LONRF2, LOXL1, LPAR1, LPO, LPP, LRBA, LRCH3, LRFN2, LRIT1, LRIT2, LRP12, LRP1B, LRP3, LRRC19, LRRC32, LRRC38, LRRC43, LRRIQ1, LRSAM1, LSG1, LSM14B, LTK, LUZP2, LYPD4, LYPLA1, LYSMD1, LYST, LZTS2, M1AP, MAEA, MAGI2, MALT1, MAP3K19, MAP3K4, MAP3K9, MAP4K4, MAPK12, MAPK14, MAPK8IP3, MATCAP1, MATK, MAX, MBD6, MBNL2, MBNL3, MBOAT1, MBOAT7, MCAT, MCC, MCF2L, MCM3AP, MCM9, MCMBP, MCMDC2, MCOLN1, MCRIP2, MCTP1, MCU, MDC1, MDGA1, MED24, MED28, MEF2C, MEF2D, MEGF6, MEI1, MELTF, MEP1A, MEPCE, MEPE, MESD, METTL13, METTL8, MFAP3L, MFHAS1, MFNG, MIB2, MICAL2, MICALL1, MICU3, MINAR1, MINAR2, MINDY1, MIOS, MIS18A, MITD1, MKI67, MKLN1, MLIP, MLLT11, MLLT3, MLST8, MME, MMP11, MMP23B, MMRN1, MMRN2, MNAT1, MNS1, MOCOS, MON1B, MORC1, MPG, MPO, MPZL1, MRAP, MRC1, MROH1, MROH2A, MRPL17, MRPL18, MRPL40, MRPL43, MRPL45, MRPL49, MRPL54, MRPL58, MRPS10, MRPS18C, MRPS34, MRTFA, MSRA, MSX1, MSX2, MTA2, MTBP, MTG2, MTHFR, MTHFSD, MTIF3, MTMR10, MTMR2, MTSS2, MTTP, MTUS2, MUC12, MUC19, MUC20, MUC4, MUL1, MUSK, MYH10, MYH13, MYH14, MYH8, MYL6, MYO10, MYO15A, MYO16, MYO7A, MYOM2, MYOZ1, MYOZ3, MYRFL, N4BP2L1, NAALADL1, NAB1, NACAD, NAIF1, NALCN, NANS, NAP1L5, NAT8, NAV3, NBEA, NBEAL1, NCAPD3, NCAPG, NCK1, NCOA6, NCOR1, NDUFA3, NDUFS8, NDUFV1, NDUFV3, NEBL, NEIL2, NEK11, NEK4, NELFA, NELFE, NELL2, NEU1, NF1, NF2, NFATC2, NFIL3, NFKBID, NIBAN1, NIPBL, NIPSNAP1, NISCH, NKD2, NKPD1, NLE1, NLK, NLRC4, NLRP13, NMB, NME3, NME7, NME9, NMRK1, NMUR1, NNT, NOC2L, NOL3, NOS1, NOS2, NOTCH2, NOTCH4, NOX5, NPC1, NPHS1, NPRL3, NR2C1, NR5A1, NRAP, NRM, NRN1, NRROS, NRXN2, NSD2, NSUN3, NT5C1A, NT5DC4, NTM, NTN1, NTRK1, NUAK2, NUBP2, NUBPL, NUCB1, NUDCD1, NUDT17, NUDT18, NUDT8, NUP155, NUP93, NUP98, NUS1, NWD1, NXPE4, OASL, OBSL1, OCIAD1, OCRL, OCSTAMP, ODAD2, ODAD3, OPALIN, OPCML, OR10A4, OR11H6, OR11H7, OR13A1, OR13G1, OR14A16, OR2AJ1, OR2D2, OR2Z1, OR4F15, OR52B4, OR52K2, OR52M1, OR52N4, OR5F1, OR6C3, OR6C75, OR8B12, ORMDL1, ORMDL3, OSGEPL1, OSTF1, OTOGL, OTUB2, OTX2, OVOL1, OVOL3, OXR1, P2RX3, P2RY6, PACS1, PACSIN1, PAIP1, PAK6, PANX3, PAPOLG, PAQR5, PAQR8, PARD3B, PARD6A, PARM1, PARP14, PAX8, PAXIP1, PBX3, PCBP3, PCDH15, PCDHGA2, PCID2, PCLO, PCMTD1, PCNT, PCSK1, PCSK5, PCYOX1L, PDE11A, PDE3B, PDE4DIP, PDE8B, PDGFC, PDHA2, PDLIM7, PDZD7, PEAK1, PELP1, PER3, PEX1, PEX11B, PEX5L, PFKFB4, PFKP, PGBD5, PGC, PGLS, PGLYRP3, PGLYRP4, PGPEP1, PGPEP1L, PGRMC2, PHB1, PHC2, PHF1, PHGDH, PHKB, PHTF2, PI4KB, PIAS2, PIAS3, PIBF1, PIGU, PIK3C2B, PIP5KL1, PITRM1, PITX2, PKD2, PKHD1L1, PKIG, PKLR, PLA2R1, PLAA, PLCB2, PLCG2, PLCH1, PLEKHA4, PLEKHG7, PLEKHN1, PLIN1, PLK3, PLK4, PLOD2, PLPP3, PLXDC1, PLXND1, PML, PMP2, PMS1, PNLDC1, PNMA8A, PNPLA1, PNPLA6, PNPLA7, PNPO, POFUT2, POFUT4, POLR1E, POLR2C, POLR2I, POLR3C, POLR3E, POMK, POR, PP2D1, PPA2, PPIF, PPM1D, PPM1F, PPM1K, PPP1R10, PPP1R15A, PPP1R15B, PPP1R18, PPP1R26, PPP1R37, PPP1R42, PPP1R7, PPP2CA, PPP2R5C, PPP4C, PPP6R3, PRAME, PRDM11, PRDM5, PRDX3, PREPL, PRKCA, PRKG1, PRKG2, PRMT1, PRND, PROC, PROZ, PRP4K, PRPF31, PRR12, PRR15L, PRR3, PRSS48, PRSS50, PRUNE1, PRUNE2, PRXL2C, PSAT1, PSD3, PSMA7, PSMB5, PSMB7, PSMC5, PSMD2, PSMD3, PSMD5, PSME3, PSMG3, PSTPIP2, PTCH1, PTCH2, PTGER2, PTGES3L, PTK2, PTK2B, PTN, PTP4A1, PTPN11, PTPN14, PTPN18, PTPN4, PTPN5, PTPRE, PTPRR, PTX4, PUM1, PWP2, PYGM, QRFPR, QSER1, QTMAN, R3HDM1, RAB11FIP3, RAB11FIP4, RAB20, RAB26, RAB28, RAB3D, RAB5A, RABEP1, RABL6, RAD23A, RADIL, RAG1, RAG2, RAI14, RALGAPA2, RAMP1, RAP2A, RAPGEF5, RARG, RASAL1, RASAL2, RASGRP1, RASGRP2, RASIP1, RASL10A, RASSF6, RAX2, RB1CC1, RBAK, RBBP5, RBFOX2, RBM19, RBM22, RBM44, RBM48, RBMS3, RBPJ, RCOR3, RDH11, RDH12, RDH8, REEP4, REN, REXO4, RFESD, RFFL, RFTN1, RFX3, RGL1, RGL3, RGR, RGS12, RGS20, RHAG, RHBDD3, RHBDL1, RHOB, RIMS4, RING1, RIOK2, RIOX2, RIPK1, RIPPLY2, RLBP1, RNF130, RNF133, RNF144B, RNF148, RNF32, ROBO2, ROM1, ROS1, RP1L1, RPAP1, RPGRIP1, RPIA, RPL23A, RPL28, RPN1, RPP21, RPP30, RPS19, RPS6KA3, RPS6KC1, RPTN, RRAD, RRAS, RRP7A, RSPH6A, RSPO2, RTF1, RTKN2, RTN3, RTN4, RUNDC1, RUNX3, RWDD4, RXFP2, RXFP3, RXRB, S100A12, S100A9, SAC3D1, SACK1D, SAMD10, SAMD4A, SAMD9, SAMHD1, SARDH, SBK2, SBK3, SCAF1, SCAMP1, SCEL, SCFD1, SCG5, SCGB2A1, SCIN, SCLY, SCMH1, SCN11A, SCN4A, SCN7A, SCTR, SCUBE1, SDK2, SEC11A, SEC11C, SEC14L6, SEC16B, SEC23A, SEC24C, SEC31A, SELP, SEMA3G, SEMA4A, SEMA4G, SEMA5A, SEMA6C, SEPTIN14, SERHL2, SERPINA12, SERPINA4, SERPINA5, SERPINE3, SERTAD4, SETDB2, SF3B2, SFMBT2, SFRP1, SFXN3, SFXN4, SFXN5, SGIP1, SGK1, SGO2, SGPP2, SGSM3, SH2D4B, SH3BGR, SH3BGRL2, SH3D19, SH3GL2, SH3RF3, SH3TC1, SHANK1, SHCBP1, SHD, SHF, SHISA5, SHISA7, SHISAL1, SHISAL2B, SHOC2, SHROOM1, SHROOM4, SIAE, SIAH3, SIDT1, SIX4, SKOR2, SKP1, SLC12A3, SLC12A7, SLC13A3, SLC13A5, SLC16A11, SLC17A1, SLC17A4, SLC17A8, SLC18A1, SLC1A5, SLC20A1, SLC22A1, SLC22A11, SLC22A16, SLC22A2, SLC22A5, SLC22A8, SLC24A1, SLC25A29, SLC25A42, SLC25A45, SLC27A1, SLC27A6, SLC28A2, SLC29A3, SLC2A6, SLC2A8, SLC2A9, SLC30A8, SLC35A3, SLC35E2B, SLC35F1, SLC35H1, SLC36A2, SLC36A3, SLC38A10, SLC38A2, SLC39A1, SLC39A7, SLC39A8, SLC3A1, SLC44A3, SLC44A4, SLC45A2, SLC46A2, SLC47A2, SLC49A4, SLC4A2, SLC4A3, SLC4A5, SLC5A2, SLC5A8, SLC61A1, SLC67A2, SLC6A12, SLC7A10, SLC7A4, SLC9A2, SLC9A4, SLC9A9, SLCO3A1, SLFNL1, SLIT2, SLX9, SMARCA5, SMARCB1, SMARCC2, SMARCD2, SMC2, SMG6, SMPD4, SMPDL3A, SNAPC4, SNCG, SNRPA, SNRPC, SNTG1, SNX10, SNX15, SNX32, SOAT2, SOCS7, SOD1, SORCS2, SORCS3, SOS1, SOWAHA, SOWAHB, SOX13, SOX17, SOX4, SPAG9, SPARCL1, SPATA16, SPATA17, SPATA2L, SPATA31D1, SPATA33, SPATA9, SPATS1, SPDEF, SPDYC, SPEF1, SPG21, SPHKAP, SPOCD1, SPP2, SPRED2, SPSB3, SPTBN1, SPTLC3, SQLE, SQSTM1, SRP9, SRR, SS18L1, SSBP2, SSC5D, SSH2, SSR1, SSRP1, SSUH2, ST6GALNAC4, STAP2, STARD13, STARD5, STARD9, STAT1, STIL, STK16, STK3, STK32C, STK33, STOML1, STON2, STPG2, STRN4, STUB1, STX18, STX6, STX8, STXBP6, STYX, STYXL1, SUCLG2, SURF1, SUSD4, SUV39H1, SVEP1, SWSAP1, SYCE1L, SYCE2, SYMPK, SYNE3, SYNGAP1, SYNPO, SYNPR, SYT13, SYT8, SYT9, TAF1A, TAF2, TAF4B, TANC1, TARM1, TARS2, TAS1R2, TAS2R40, TASP1, TAX1BP3, TBC1D9B, TBCB, TBX10, TBX2, TBX6, TCEA1, TCF24, TCHP, TCIRG1, TCN1, TCP1, TCP11, TDP2, TDRD10, TEAD1, TECTB, TELO2, TENM4, TEPSIN, TESC, TESMIN, TET2, TEX15, TEX36, TEX9, TFEC, TFPT, TG, TGFB1I1, TGFB2, TGFBI, TGM3, THADA, THNSL2, THSD7B, THTPA, TIAM1, TICRR, TIPE2, TIPIN, TJAP1, TJP3, TLCD3B, TLDC2, TLE2, TLE5, TLL2, TLR1, TLR10, TM7SF2, TMC3, TMC4, TMCC2, TMEM117, TMEM120A, TMEM123, TMEM132E, TMEM140, TMEM141, TMEM150B, TMEM154, TMEM181, TMEM184A, TMEM198, TMEM205, TMEM208, TMEM25, TMEM255B, TMEM37, TMEM44, TMEM54, TMEM62, TMEM63A, TMEM86A, TMIE, TMIGD2, TMPRSS5, TMUB1, TNFRSF11A, TNNC1, TNNI2, TNR, TNRC18, TNS1, TNS3, TOM1L1, TOMM70, TOP3B, TOX, TOX2, TP53BP1, TP53BP2, TP53I13, TP53INP1, TP53INP2, TPBG, TPCN1, TPD52L1, TPD52L2, TPRKB, TPX2, TRABD, TRAF5, TRAF7, TRAFD1, TRAIP, TRAK2, TRAM2, TRAPPC10, TRAPPC11, TRAPPC3, TRAPPC5, TRAPPC6A, TRDN, TRERF1, TREX1, TRIM14, TRIM29, TRIM67, TRIM69, TRIM71, TRIO, TRIQK, TRMT44, TRPC7, TRPM1, TRPM8, TSEN34, TSHR, TSKS, TSLIG3B, TSNARE1, TSPAN14, TSPOAP1, TSR1, TTC12, TTC21A, TTC23L, TTC36, TTC39C, TTC8, TTF2, TTL, TTLL11, TTLL2, TTLL5, TTLL6, TTYH1, TUBA4A, TUBB, TUBB2A, TUBGCP3, TUBGCP6, TULP2, TUT1, TXNDC16, TYRO3, TYROBP, TYW3, UBA7, UBAC2, UBE2Q1, UBE2S, UBE2U, UBR1, UBR4, UCKL1, UCN2, UFD1, UGT1A1, UHRF2, UIMC1, ULK3, UNC45B, UNC5A, UNC5C, UNC93A, UPK1B, UQCRH, UQCRQ, URAD, URB1, USF3, USH2A, USP20, USP29, USP43, USP45, UTP25, UTRN, UTS2, UVSSA, VAC14, VAMP4, VAV1, VAV2, VAX2, VCAN, VEPH1, VKORC1L1, VPREB3, VPS13A, VPS13C, VPS50, VPS51, VRK3, VTI1B, VWA5B1, WARS1, WAS, WDFY4, WDPCP, WDR1, WDR24, WDR25, WDR27, WDR4, WDR41, WDR59, WDR62, WDR73, WDR90, WDR91, WDR97, WHAMM, WHR1, WLS, WNK1, WSCD1, WWC1, WWTR1, XIRP2, XRCC2, YBEY, YIPF2, YIPF4, YJU2, YME1L1, YPEL3, YWHAB, YWHAQ, YWHAZ, YY1, ZBBX, ZBTB40, ZC3H10, ZC3H12C, ZC3H3, ZC3HAV1, ZC3HAV1L, ZCCHC24, ZCWPW1, ZDBF2, ZEB2, ZFAND2B, ZFAT, ZFHX2, ZFHX3, ZFP3, ZFP90, ZFPL1, ZFR2, ZFYVE1, ZIM2, ZKSCAN5, ZMIZ1, ZNF135, ZNF169, ZNF175, ZNF205, ZNF213, ZNF217, ZNF232, ZNF276, ZNF280B, ZNF311, ZNF358, ZNF362, ZNF467, ZNF473, ZNF474, ZNF512B, ZNF516, ZNF530, ZNF536, ZNF572, ZNF593, ZNF606, ZNF608, ZNF618, ZNF628, ZNF677, ZNF687, ZNF697, ZNF740, ZNF782, ZNF789, ZNF79, ZNF804A, ZNF804B, ZNF839, ZNHIT2, ZPBP2, ZSCAN10, ZSCAN2, ZW10, ZWINT, ZYX
Column: 12864_2025_11608_MOESM3_ESM.xlsx-Sheet1-DNA_name

Paper: PMC12063373
